Source: Rummagene, which extracts columns of genes from supplementary tables. Genes are given as human symbols even where the study used another organism, and not in the table's order.

Genes (5): MUC6, MUC2, MUC5AC, MUC4, MID1
Column: GRP2019-2391670.nxml--Outcome
Caption: The characteristics of the included studies are shown in **Table 1**  Characteristics of the included studiesOSOS/DFSMUC2MUC5ACMUC6DFSMUC3OS/RFSMUC4

Paper: PMC6942850
